Paper: PMC12076167
Gene lists read by software from the paper's tables and supplementary files (Rummagene). Names were converted to human gene symbols, whatever the organism studied; row order is not kept.

Column: research.0698.nxml-Table_2-Genes_proteins
Genes (11): CDKN2A, DLAT, DLD, FDX1, GLS, LIAS, LIPT1, MTF1, PDHA1, PDHB, SLC31A1

Column: research.0698.nxml-Table_3-Biomarkers
Genes (10): AURKA, DARS2, DLAT, EREG, FDX1, LIAS, LIPT1, METTL3, PPIC, SLC31A1
